Paper: PMC4803754
Gene lists read by software from the paper's tables and supplementary files (Rummagene). Names were converted to human gene symbols, whatever the organism studied; row order is not kept.

Column: fcell-04-00016.nxml--Enzyme_names_their_acronyms_and_Enzyme_Commission_EC_numbers
Caption: MAT1MAT3GNMTDNMTSAAHMSBHMTCBS
Genes (5): BHMT, CBS, DNMT1, GNMT, MTR
